Gene lists read by software from the paper's tables and supplementary files (Rummagene). Names were converted to human gene symbols, whatever the organism studied; row order is not kept.

Genes (83): SUMO1, CCNA2, CASP6, CCNB2, FAS, GADD45A, SMC4, RAD51AP1, IL6, TP53I3, BID, IRAK2, PLK4, PLK1, MCM10, CDK6, PARP1, BCL2L11, TP53INP1, BARD1, TNFRSF10B, CASP9, SKP2, CDC20, DRAM1, POLD1, BIRC5, CDC25A, POLE2, MYL9, TNFRSF1B, TNFRSF1A, LIG3, CDKN1A, PARP2, AURKA, NFKB2, PTGS2, CDT1, ORC1, NUMA1, PCNA, RBL2, RAD51C, KIF11, JUN, CASP1, CDC25C, TP53BP2, STAT5B, BRCA1, BEX3, RELB, RAD1, CDC7, LMNB1, STAT3, MAP3K4, AURKB, IRAK3, MDM2, FANCD2, SOD2, MDM4, CDK2, PTTG1, MMP2, CKS1B, NMT1, CCNB1, RBBP7, BIRC3, HSPA2, CDC25B, ANLN, FOS, RB1, PMAIP1, RAD23B, MMP1, FBXW7, MAPK10, NCAPG
Column: rrs063.nxml--Time_post-irradiation
Caption: The genes that were modulated after **1**  Functional pathways represented by significant differentially expressed genes0.1Protein nameAnillinAurora AAurora BBard1BimBidc-IAP2SurvivinBrca1Caspase-1Caspase-6Caspase-9Cyclin ACyclin B1Cyclin B2CDK1 (p34)CDC7CDC20CDC25ACDC25BCDC25CCDK2CDK6p21Cdt1CKS1DRAMFANCD2FasR (CD95)F-box W7c-FosGADD45αHSP70 prtn2IL-6IRAK2IRAK3c-JunKNSL1DNA ligase IIILamin B1MEKK4JNKMCM complexMDM2MDM4MMP-1MMP-2MYRL2BEX3CAP-GNF-κB (p52)N-myristoyl-transferaseNUMA-1ORC1LPARP-1PARP-2PCNAPLK1PLK4NOXAPOL delta cat (p125)POL epsilon 2(p59)COX-2SecurinRAD1RAD23BRAD51AP1RAD51CRb proteinHistone deacet-lase class Ip130RelB (NF-κB)RFC complexSKP2CAP-CSOD2STAT-3STAT-5BSUMO-1TNF-R1TNF-R2DR5TP53BP2TP53I3TP53INP1

Genes (45): PMAIP1, MAP3K4, PARP2, TP53I3, IRAK3, ORC1, PCNA, BEX3, SKP2, MDM4, CDC25B, BIRC3, CDK6, RAD51AP1, PTGS2, FANCD2, KIF11, PLK4, CDK2, MYL9, CKS1B, CDC25A, MAPK8, CDC25C, PLK1, MDM2, RAD23B, IL6, JUN, TP53BP2, SOD2, CDC7, TNFRSF1B, TNFRSF1A, TNFRSF10B, TP53INP1, DRAM1, CDC20, RAD51C, TCEAL1, RAD1, MMP2, IRAK2, PARP1, SMC4
Column: rrs063.nxml--5_min

Paper: PMC3483859
